Paper: PMC5458463
Source: Rummagene, which extracts columns of genes from supplementary tables. Genes are given as human symbols even where the study used another organism, and not in the table's order.

Column: MBO3-6-na-s001.docx-2-Genes
Caption: Click here for additional data file
Genes (9): GAPDH IL10 IL6 TLR1 TLR10 TLR2 TLR4 TLR5 TLR6
